Source: Rummagene, which extracts columns of genes from supplementary tables. Genes are given as human symbols even where the study used another organism, and not in the table's order.

Genes (9): RUNX2, BGLAP, COL1A1, ADAMTS5, COL2A1, SOX9, COL10A1, ACAN, IHH
Column: 13075_2019_Article_1949.nxml--Genes
Caption: USA for 30 min on ice with constant agitation. The lysates were centrifuged at 1**2**  Antibody listβ-ACTINα-TUBULINSOX9RUNX2COL10A1OCNCD166MMP13Col10a1ADAMTS5

Genes (7): COL10A1, RUNX2, BGLAP, MMP13, SOX9, ALCAM, ADAMTS5
Column: 13075_2019_Article_1949.nxml--Proteins
Caption: USA for 30 min on ice with constant agitation. The lysates were centrifuged at 1**2**  Antibody listβ-ACTINα-TUBULINSOX9RUNX2COL10A1OCNCD166MMP13Col10a1ADAMTS5

Paper: PMC6615283
